Paper: PMC4986896
Source: Rummagene, which extracts columns of genes from supplementary tables. Genes are given as human symbols even where the study used another organism, and not in the table's order.

Column: supp_057158.116_Supp_Table_S3.xlsx-Sheet1-GENE
Caption: Supplemental Material
Genes (219): C21orf58 CELSR2 TMUB2 GINS3 PHTF1 RREB1 ENTREP3 CDK5RAP3 FAM193B MRI1 ARHGEF39 ZNF839 NDOR1 FASTK NLRX1 RBM25 ZNF266 GPR137 MACROH2A1 ECT2 CUX1 RNF4 ATRX MYH10 TRIM41 PIGT KCNC4 CCDC142 MON2 SLC25A36 ADARB1 PXN C3orf18 COL7A1 SEC31B MAP3K7 TP53I3 PIAS2 TYK2 ACAD11 DCLRE1B FAM234B PORCN WDR90 ZNF772 RFXANK CLCNKB GIGYF1 HLTF CAPN10 PGBD1 SRSF2 MYBL1 CHTOP CBS LAMB2 DCAF6 GNRH1 NT5DC2 DNAH14 MMP25 POMT2 MYG1 CFAP410 TBC1D23 RFFL LRR1 SUPT20H TEX15 SMIM19 HDAC7 TRIM65 DPP7 L1CAM CLINT1 TMA16 ULK3 SUPT7L ZMIZ2 PAQR3 JADE2 STK25 GOLIM4 CDC16 HNRNPM AGAP6 CCDC121 UGGT2 MDM2 EVC APLP2 PDCD10 PVR RABL6 UBR5 SLC25A43 EXD3 TYW5 SETD6 PSPH SPTAN1 AP2M1 EXOC7 NAT9 PYCR1 C19orf25 PFKM CD46 PRMT9 NDUFV3 PAXX GEN1 NID2 PTPRS TRMT1 SLMAP NOL3 DMAP1 DELE1 HCFC1R1 SLC50A1 GNPTG RAB2B F3 TSNARE1 CASK TAF1 KCNQ4 OCEL1 HMG20A UNK HNRNPH1 PIGO RSAD1 PUS1 ISOC2 ERBB2 FNBP1L ENTPD6 BRIP1 SMPD4 CREM CENPO IQCE GLYCTK SMG5 GMPPA SPG7 METTL26 SEC31A MAPT URB2 PPP3CB MEGF6 DNHD1 METTL4 PTPRM TOMM40 SNX19 TUG1 CFAP119 HAGHL TASOR ATPSCKMT PCNX2 TP53BP1 ATP5F1D AARSD1 RASA4B EIF4G2 MGA PPHLN1 MEGF8 GLIPR1 GPR180 TBC1D32 IQSEC1 FLNB MRPS22 ECHDC1 THOC2 EXO1 CTC1 APH1A MST1R MPI ISYNA1 TTF2 FBXL15 HDAC10 SPECC1L CLBA1 EFCAB13 MYCBP2 SRSF5 ZDHHC8 OSGEPL1 ANKRD10 SLC25A44 SGSM3 PPOX EDN1 ARSA ARMCX3 LMO7 ZZZ3 MAGED2 COA8 FCHSD1 KBTBD4 KITLG QTRT1 ATXN2L SLCO1B3 NRF1 TAF15 DNM1L APOO USP36

Column: supp_057158.116_Supp_Table_S3.xlsx-Sheet1-ENSEMBL
Caption: Supplemental Material
Genes (220): MYH10 PIAS2 RFXANK COL7A1 TYK2 MON2 ADARB1 GLIPR1 MMP25 CBS ATPSCKMT DCAF6 MEGF8 ERBB2 CENPO CDC16 CTC1 FNBP1L SLC50A1 NDOR1 DELE1 URB2 FASTK ZNF839 LMO7 TBC1D32 SPECC1L AGAP6 SRSF2 GNRH1 FBXL15 CCDC142 SLC25A36 PGBD1 GLYCTK SPTAN1 ATP5F1D L1CAM CCDC121 SMPD4 PTPRM PVR GINS3 HAGHL DMAP1 TUG1 RASA4B RFFL NAT9 PCNX2 PPP3CB EFCAB13 ATRX ECHDC1 KCNQ4 UNK ZNF266 SLMAP BRIP1 WDR90 MAPT ARHGEF39 FAM234B OCEL1 CLCNKB DPP7 TASOR C19orf25 KLC1 APLP2 PSPH DCLRE1B TRIM65 PIGO HDAC10 FAM193B CFAP410 SMIM19 MDM2 ECT2 SGSM3 TBC1D23 CDK5RAP3 TOMM40 JADE2 PPHLN1 MGA MEGF6 CHTOP APOO STK25 ACAD11 PWWP3A ZDHHC8 RAB2B MYG1 APH1A TP53I3 C21orf58 RSAD1 TMUB2 PYCR1 MRPS22 SUPT20H GOLIM4 ANKRD10 F3 KBTBD4 CUX1 ISOC2 LRR1 DNHD1 EVC ULK3 GNPTG SLC25A43 GPR137 CFAP119 ARMCX3 PHTF1 TRMT1 RBM25 SETD6 UBR5 PXN HMG20A GPR180 SPG7 GMPPA TAF1 TEX15 MACROH2A1 OSGEPL1 SLC25A44 EXOC7 CELSR2 FCHSD1 TYW5 PPOX HNRNPM ANKRD36C TTF2 MAP3K7 PORCN SMG5 PDCD10 MYBL1 SRSF5 HCFC1R1 EIF4G2 ZMIZ2 PAXX QTRT1 CASK TRIM41 ISYNA1 RREB1 RNF4 HNRNPH1 TMA16 DNM1L THOC2 TP53BP1 RABL6 MAGED2 MRI1 EXO1 CD46 ENTPD6 MYCBP2 GEN1 PAQR3 PUS1 DNAH14 SLCO1B3 IQSEC1 HLTF NT5DC2 ZZZ3 NOL3 GIGYF1 MPI SEC31B UGGT2 KITLG EDN1 SNX19 ARSA LAMB2 PFKM CAPN10 IQCE PTGES3L-AARSD1 NLRX1 NRF1 USP36 PIGT NDUFV3 MST1R PRMT9 EXD3 CLINT1 NID2 METTL4 HDAC7 AP2M1 FLNB SUPT7L ZNF772 POMT2 C3orf18 CREM SEC31A PTPRS ENTREP3 ATXN2L TSNARE1 KCNC4 CENPX CLBA1

Column: supp_057158.116_Supp_Table_S2.xlsx-change_gene_exp-ENSEMBL_Id
Caption: Supplemental Material
Genes (767): HSD11B2 SBK3 IGSF10 NSUN5 DISP2 FBXL2 EIF4E3 PRKG1 ABCC3 ALPI PRDM1 IZUMO1 BATF3 FAM131B SLC1A6 DHRS9 GNG4 GPR3 RSPO3 PTPRH AGR2 GRK7 LKAAEAR1 SPDYE1 ADHFE1 KCNU1 MRPS17 PCDH18 SMTNL2 FITM2 MB FSTL5 THRSP KLRC1 EFEMP2 ENPP3 ANXA10 ACTG2 CDH4 NYAP1 SLC43A2 EFCAB9 BCKDHB NXPH3 RBMS3 ZNF580 ANKRD1 ERBB2 NPB PAGE5 ERG PCDHB14 SH3BP1 AKR1C1 TNNC1 CHRNB1 COL9A2 FBN1 TGFBR2 GNB3 HIC1 PNRC2 ZNF423 KCNF1 SH2D5 RGMA CARD16 SYCP2 CASP1 YBX2 SCN1B EMILIN1 NKD2 CFD NCALD TRIM46 GALNT5 SPTSSB PPP1R3G BMF NEK10 MLLT11 TGFBR3 DIRAS3 PCDHB13 MSMO1 LCP1 SYCE2 INPP5D ITGB6 RMI2 RUNDC3A CDHR2 SERPINE2 MFNG N4BP2L1 CCN6 SPOCK3 PASD1 KCNC4 ZNF165 FLRT1 CACNG6 KLF15 KLRC2 TNNI3 ITGB8 NLRP1 TCTA RASSF9 KCNJ11 VASH2 SESN1 CLEC18B POPDC1 KLRC3 TMOD4 ANO7 VSIG10L CLIP4 NRM TPGS1 LRRIQ3 CFI WNK4 GRHL1 TNFRSF10D RFXAP PPEF1 LGR6 SLC25A43 UPK2 FGFBP1 GRIK2 SRPX2 MAOB FAM13C GSTM2 IL10RA ST6GAL1 RBM15B EHF SYTL5 GATA3 ALOXE3 FCMR GASK1B APLN PLAU BMP5 PROCA1 DBNDD2 EDNRA ARC SRP9 PFN2 LRP1B ACSBG2 ZMAT3 AREG STAP2 FLT4 STK32A CD6 SCRN2 TAFA3 DERL3 PDE1A SEMA3G DOCK10 ACP4 TGM2 YY2 GOLGA8O AVPR2 MTERF2 LAMB3 CRABP2 MYO16 HOXB6 ADAM33 ZG16B MSRB2 ALDH3A1 ASPDH NHLH2 RAPGEF4 FRMPD3 PRKCG NES KLRG2 DIXDC1 PRR36 COL15A1 ZNF461 FOXL1 N4BP3 FOXN4 TBX15 GEM TRIML2 ARHGAP25 GP1BB COX6B2 MAMSTR SLC39A12 HLA-DOB BMP2 CFH RFTN1 CLCA2 DSEL WNT8B ZNF467 NEK5 ARSD QRFP WNT11 CCN5 COL9A3 AKR1C2 NFATC2 RASSF10 C1QTNF6 NKX1-2 GAP43 OSGIN1 DEF6 EFCAB5 SH3GL2 PDGFB KLF11 SPINK5 CPED1 RNF144A CAMK2N2 GDF9 CIMIP2C LRRC63 VSNL1 CD70 TGM1 ZNF469 CACNG4 HDAC5 COL4A6 PLAG1 POU5F2 ADAMTSL4 SEC31B MMP16 CCDC54 BSPRY CLDN16 SELENOW STIMATE-MUSTN1 MIMS2 ANGPTL1 BTC GON7 ABCA10 KMO STAT4 SUSD2 UBASH3B RAD9B ASGR1 FBXW10 LURAP1L HSD17B6 LARGE2 IDUA SAXO2 SAA1 HAL MYH14 PCOLCE TEX14 IFNAR2-IL10RB IPCEF1 OTULINL DCAF4L1 CRISP3 SPINK2 TMEM217 VIT KLHL25 ADAMTS6 KITLG RAPSN ARHGAP24 RASGRP2 TNS1 NIBAN1 ITGB7 ARHGAP40 GCNT2 GDF15 TOP2A NTN5 RBFOX3 SLCO1C1 COL17A1 TP53BP1 FBN2 MST1R CEP20 CAPN3 PRICKLE1 CYP26A1 DHDH NEURL2 TAP1 CLCN4 INHBB ADORA1 SCN2B JAKMIP1 SULF2 KCNJ15 PACSIN1 ATP8B3 CYGB ITIH6 RARRES1 FAM78B CYP3A5 FAM9B GPR87 ADM2 INSL4 TRIM6-TRIM34 CACNA2D3 MLNR CFP TPRX1 PROB1 C3orf80 FRMD4B PHLDA1 NOTUM SLITRK6 NDST4 NDNF ADGRF4 C1QL4 ADAM21 LFNG CPEB4 PLCH1 C2CD4C CACNG7 SYT1 GPRC5D PDZK1IP1 AOX1 DDX39B VXN FXYD3 ADAMTS4 VIPR1 GLP2R AOC3 SLC22A31 F2R LGALS1 NEBL SERPINB5 DNAH3 SEPTIN4 MYRF ARNT2 SGK2 HOXB9 DCN CACNA1D PEAR1 GRHL3 SPATA31H1 RAB42 CA9 CARMIL2 KLRK1 PIGY TUBB8B CPEB1 ARL10 PRSS23 H1-0 ST8SIA4 IKZF3 CHAC1 CFTR ANGPTL2 PNMA2 RASSF6 ITGB1BP2 SPP1 C10orf95 PLAT MAN2B2 SNCB FSTL4 KCNH2 TLE6 ABCA12 HYAL3 RIOX1 CCS TNNT1 MESP2 TLE2 RPIA ITGA11 SELENOP OLFML2B STARD8 PCDHB5 TRDN STC2 MAN1C1 CHRNA3 PMP22 ACP3 NKX2-1 PHYHIPL NYNRIN KCNK12 BCHE FHAD1 EDIL3 UGT1A6 BSCL2 GKN1 A2M PCED1B FOXI3 STRC ABCG2 STING1 P2RX2 VAV3 KIF17 CYS1 CCDC116 PLAC1 EPHA5 RASSF2 CHURC1-FNTB SYNGR3 CISH LGALS9B LMNTD1 DACT1 LUZP2 CCL28 CLU TRIM16 WNT3 MOAP1 OPN3 IGSF9 TYRP1 ADH6 CNN3 MAGEH1 ABCA13 SPMAP2L VSTM2L NAALAD2 RPA4 F12 MAPK1IP1L TET1 CCM2L IFITM10 MUC3A SCN3B LRRC3 SPARCL1 ANKRD2 PRSS8 BMERB1 PGF SCN4A INSYN1 DCST1 CDHR3 TUBB2B SOWAHD ACE GPC5 COL8A2 GSG1L2 NEURL1B APOBEC3B PCK1 DNAH5 ANKRD63 ALOX15 PRSS35 BCAS1 CEACAM19 FAAH ZNF763 ICAM1 CLN6 STC1 SP9 CGB7 CENPA HPCAL4 BEAN1 SLC17A7 EPGN AKR1B10 SMOC1 GPR146 RPRML LOC400499 LETM2 KSR2 KLRC4 GARIN1B CABCOCO1 LRRC4B WNT6 THBS4 SLFN5 ISM2 MAP2 SP6 KISS1R CREB3L4 CRYBG2 PGAM2 MATN2 SLC9A9 BEX2 LGSN ATP8B2 ZNF853 ZDHHC19 FOXL2NB AKR1C3 RSPH14 SLC51A SAMD5 KRT83 NCOA7 LAMA3 KCNJ2 FSD1 TSPAN19 GLIPR1 RNF157 LAMA2 RNF112 KIRREL2 DNAJC19 GLIS1 LUM NEB FKBP6 CAMK2B VGF PLA2G4C AQP6 LOXL1 HLA-B TMED7-TICAM2 SULF1 KRT13 ASZ1 NKAIN3 GBP2 MAPK4 CDC25C F10 CCN3 ADAMTS1 VSIG2 IGFBP3 ODAM CFAP96 THSD7A RXFP1 GABBR2 DOCK4 ENHO HOXB4 CILP2 SCARF2 CALCR TSPAN8 PITX3 INSIG1 HBE1 TNFRSF17 WNT5A ITGB4 RASD2 ELOVL3 AURKC CCDC152 TINAGL1 RASSF3 CMKLR2 TRIM9 ACBD7 HOXB5 ELFN1 TP53INP1 ASPNAT CDH5 APOLD1 NCKAP5 ATP8B1 MYO7A CRYBG1 RPS27L PCDHB15 ATOH8 G6PD ZBTB20 CXCL8 PALM3 CHRNA9 ABCC2 MAGEB6 ST8SIA5 ETV4 PDE2A TP53AIP1 NPNT SVEP1 FBXO43 CBR3 HSPA12B GFAP HMCN2 CPA4 LIPJ COL24A1 PRSS56 BNIP3L PITPNC1 TFR2 ZNF75D EEF1AKMT3 SLC37A2 INKA1 PCDH9 ACSL5 GJB3 SVIL SCARA5 NPY4R TGFB1I1 PALD1 PTCHD4 DDN MYB STMN3 BCL2L2 HBA1 RCOR2 MMP25 PSORS1C1 ZNF114 SLC2A5 DNALI1 SPINK1 SLC22A3 ANKH ACTL8 PLGLB2 HSFX2 TUBA8 ITGA7 HMMR BDNF VIPR2 LIPH SLC8A3 RHAG IL32 PDE4B SLC12A3 DLC1 CHD5 VPREB3 ATP7A TMSB15A HEY1 TMEM116 TUSC3 EMB CBY3 PPM1E HPGD RHEBL1 NAV2 MC1R DES ANTXR2 TIPE1 MT2A IL2RB TNFSF9 ATP8A1 LHPP KIRREL3 TIGD4 SOCS2 NOTCH3 CORO1A SLC1A3 VAMP5 ZSCAN31 LRRC17 PLEKHG4 RPA1 HMOX1 SEMA3C SLC25A15 ENTPD2 PTGER3 NECAB2 GOLGA8H NRCAM ACIN1 GBP1 CFAP58 C6orf132 MGP DUSP6 NPY5R IL7R GIPC3 EFHC2 STPG3 THSD4 SASH1 NHLH1 RASA4B PRRT2 NEUROG2 PMEL AGTPBP1 GUCY2D SEMA3A ZMYND10 EXD1 DNAAF3 SLCO1A2 SLC5A11 ANAPC7 MEX3B NYAP2 SH2D2A FMN2 SEPTIN3 AQP1 SOX9 DISP1 SYNPO
